Paper: PMC11721571
Source: Rummagene, which extracts columns of genes from supplementary tables. Genes are given as human symbols even where the study used another organism, and not in the table's order.

Column: materials-18-00171.nxml-Table_4-No_2
Genes (8): ATP5PF, BAG6, BRI3, C6orf47, CLIC1, GPANK1, PRB3, RLN2
